Paper: PMC5416710
Source: Rummagene, which extracts columns of genes from supplementary tables. Genes are given as human symbols even where the study used another organism, and not in the table's order.

Column: tp201773x2.xlsx-Table_S2-Unnamed_2; tp201773x2.xlsx-Table_S7-Unnamed_1; tp201773x2.xlsx-Table_S8-Unnamed_1; tp201773x2.xlsx-Table_S9-Unnamed_1; tp201773x2.xlsx-Table_S10-Unnamed_1; and 2 more
Caption: Click here for additional data file
Genes (6): NAF1, RTEL1, TERT, ACYP2, ZNF208, STN1
